Paper: PMC10087264
Source: Rummagene, which extracts columns of genes from supplementary tables. Genes are given as human symbols even where the study used another organism, and not in the table's order.

Column: JONM-30-3838.nxml--Group
Caption: groups and one researcher (MH, AY) from the individual interviews between July and November **2**  Description of the focus groupsG1G2G3G4G5G6
Genes (5): BAG6, C6orf47, CLIC1, GPANK1, PRB3
